Paper: PMC11605705
Gene lists read by software from the paper's tables and supplementary files (Rummagene). Names were converted to human gene symbols, whatever the organism studied; row order is not kept.

Column: v1.xml-Table_2-Gene_name
Genes (5): BAD, BAX, BCL2, GAPDH, MCL1
